Paper: PMC12145902
Source: Rummagene, which extracts columns of genes from supplementary tables. Genes are given as human symbols even where the study used another organism, and not in the table's order.

Column: BPA-35-e13322-s002.docx-1-Gene
Genes (154): CD38, LTA, TNFRSF1A, CHUK, MAPK1, PTPN6, KLRB1, BCL10, CCR9, P2RY12, CR2, ICAM1, SNCA, TNFRSF1B, ITGA4, SYK, ITGA1, IL13, NFATC1, LTBR, IL21, PSMD7, ITGAE, IL10, IL7, FAS, LILRB3, SDC1, IL7R, PSMB5, ITGB7, MS4A1, CXCR6, ITGB1, CCL21, CCR6, GZMB, CSF2, IL2, CD1A, CCL19, IL5, FOXP3, CCR7, CD14, PDPN, IRF4, IL22, PYCARD, IL17F, IL6, IKBKB, PSMC2, CXCR4, AHR, CXCL8, RPLP0, RELA, IL9, B3GAT1, MME, SV2A, CD5, CD81, P2RX7, TNFSF11, FYN, NLRP3, CXCL13, ITGAL, CSF1R, PECAM1, TNFRSF11A, CD74, NFATC2, SPI1, TNF, CD4, IL18, GSDMD, TSPO, CD209, PSMB9, CCR5, CD28, CXCR3, IL4, CD274, NCAM1, CD22, PDCD1, CD8A, IL15, LAMP1, TGFB1, IL2RA, PSMB8, CASP1, CCR2, CCR4, IFITM1, NOS2, IL18R1, IL23A, ICOS, IL17A, CD19, IL6R, TNFRSF13B, HRAS, ARRB1, LTB, BLNK, CCR10, FCGR2B, SELPLG, VCAM1, ITGAX, CR1, IL1B, IL21R, CD3D, PTPRC, NFKB1, HLA-DRB1, SELL, NFKBIA, CD79B, BTK, CXCL12, TBX21, RAF1, TNFSF13B, IFNG, CD69, CD84, PSMB10, IKBKG, CTLA4, CD68, CXCR5, NFATC3, CD27, CD79A, MALT1, RASGRP2, TNFRSF17, AICDA, CX3CR1, IRF8, MKI67, BATF, CD86, HLA-DRA
